Paper: PMC11697636
Gene lists read by software from the paper's tables and supplementary files (Rummagene). Names were converted to human gene symbols, whatever the organism studied; row order is not kept.

Column: 12964_2024_2001_MOESM2_ESM.xlsx-Arkusz1-Unnamed_6
Genes (26): ABCC3, ACAA2, AKAP11, CCDC97, CCN4, CHMP1B, COG7, DDX21, DHX40, FGF2, GIPC1, GPX8, H3C11, HAS2, INA, LSM3, MCU, PDE7B, PLPPR2, RAB23, RHOT1, SERPINB1, SLC30A7, SLC7A5, TMEM35B, ZNF358

Column: 12964_2024_2001_MOESM7_ESM.xlsx-mir2gene_3_miRNAs-Unnamed_2
Genes (430): ABI2, ABL2, ABRACL, ACOX1, ADAM9, ADCYAP1R1, ADM, AFG2A, AGO2, AGTRAP, AKAP12, AKT1, AMMECR1, ANAPC16, ANKRD11, ANKRD33B, APOL6, ARHGAP12, ARID3A, ARID3B, ARIH2, ARMH3, ARPC5, ARPP19, ASB16, ATL2, ATP5MC2, ATP5MF, ATXN1, ATXN7L3, B3GALT5, B4GALT1, BACE2, BAK1, BCL2, BCL2L12, BRWD1, BTBD19, BTD, BTF3L4, BTG2, BUB1, C1D, C2orf15, C7orf33, CASP2, CBFB, CCL5, CCNA2, CD244, CD34, CDKN1A, CDS2, CENPP, CEP57L1, CES3, CFAP97D1, CGNL1, CHD8, CLCN7, CLDN1, CLDN12, CLEC5A, CLSTN2, COIL, COL4A1, COMMD5, COPZ1, CORO1C, CPLANE2, CREB5, CRK, CS, CSNK2A1, CYB561D1, CYP2C19, DENND1B, DEPTOR, DHX33, DIP2A, DLL4, DLST, DNAJB4, DNAJC10, DNAJC27, DOCK3, DOK2, DUSP3, DYNLT1, DYRK2, E2F3, E2F7, EDEM1, EDN1, EEF1A1, EGFR, EHD1, EIF1AD, EIF4E, EIF4EBP1, EIF4H, EIF5, ELAVL1, ELAVL4, ELOB, EMID1, ENO1, EPHA7, ERBB2, ERBB3, ERMP1, ESRRA, ETNK2, FAM174B, FAM76A, FBXL18, FBXO10, FERMT1, FGD4, FMC1-LUC7L2, FOXK2, G2E3, G6PC1, GALNT14, GALNT4, GDE1, GGCT, GJB7, GOLGA1, GOLGA8A, GOLGA8B, GOLM2, GOLPH3L, GPAT4, GPRIN2, GRHL1, GSS, GUCD1, GXYLT1, H2BC26, HACD4, HAT1, HAX1, HDAC4, HDAC5, HID1, HK2, HLA-B, HMGCLL1, HOXC4, HOXD1, HRH4, HSPA8, IFNG, IFNLR1, IFRD2, IGF1R, IKZF2, IL17RA, IL1RN, INSIG1, IP6K1, IPPK, IRF4, JAK2, KANSL1, KBTBD8, KIAA0232, KIF6, KLF13, KLRD1, KPNA1, KRTAP5-9, LAMB1, LBX2, LFNG, LIF, LIFR, LILRB2, LIN28A, LIN28B, LINS1, LMNB1, LONRF2, LSM4, LUC7L, LUC7L2, LYN, LYPLA1, MACF1, MAF, MAGEB4, MAP2K7, MAP3K1, MAPK14, MAPK8, MARVELD3, MASP1, MAT2A, MATR3, MCL1, MCOLN2, MEGF9, MELK, MICOS10, MKNK2, MMP11, MON1B, MORC2, MRPL50, MT-ND6, MTNAP1, MTOR, MTUS1, MYC, MYLIP, NAIF1, NAP1L4, NBPF11, NCKIPSD, NDEL1, NDUFB6, NEGR1, NF2, NIBAN2, NIN, NKIRAS2, NLRP10, NME2, NNT, NOL9, NOP16, NOTCH2, NOVA2, NPEPPS, NPM1, NPM3, NR1D2, NTAQ1, NTRK3, NUBP1, NUCKS1, NUFIP2, NUP37, OGT, OMA1, OPRL1, OSBPL9, OSTM1, OTUB2, PADI3, PAG1, PAK4, PAM, PANK1, PANK3, PANX1, PARD6B, PC, PCDH10, PCDHGB2, PCMTD2, PCSK1, PCTP, PDCL3, PDPK1, PEG10, PER1, PFKM, PGM3, PHACTR2, PIK3CG, PLA2G4F, PLEKHG5, PLK1, PLS3, PLXDC1, POC1B-GALNT4, POLE, POLR1B, PPP1R37, PPP2CA, PPP2R5E, PRAMEF11, PRAMEF15, PRAMEF26, PRAMEF4, PRAMEF9, PRC1, PRDM1, PREPL, PROSER2, PTBP1, PTGS1, PUM2, RAB11FIP1, RAB4A, RAC1, RAF1, RALBP1, RARA, RBAK, RBM17, REL, REST, RFX1, RIT1, RPL35A, RPL37, RPL9, RPS2, RPS24, RRP1B, RTF1, RTN2, SALL1, SCARB2, SEC14L3, SELENOW, SEMA4B, SEMA4C, SEMA4G, SEMA6D, SFT2D2, SGCD, SGK1, SGPL1, SH3BP5L, SH3TC2, SIRT7, SIX1, SIX4, SLC1A5, SLC2A3, SLC35G1, SLC43A3, SLC67A2, SLC71A2, SLC7A14, SLFN11, SMAD2, SMAD4, SMC2, SNRK, SNX4, SP1, SPOCD1, SPRTN, SREBF2, SRGAP2, SRSF2, STAT2, STAT3, STOX2, STXBP2, SUCO, TACC2, TBC1D1, TCEANC2, TDG, TEF, TFRC, THBS2, THRAP3, TLCD5, TLR3, TM9SF3, TMCO1, TMEM101, TMEM59, TMEM63C, TMOD3, TNFAIP3, TNFRSF10B, TNPO2, TNPO3, TOR1AIP2, TOR2A, TOR4A, TP53, TP53INP1, TPI1, TPM4, TRAF6, TRAPPC6A, TRMT2A, TRPS1, TSPAN1, UBB, UBE2G2, UBE2L3, UBL3, UBR7, UBXN2B, UNC45A, VAMP3, VEGFA, VGLL4, VPS51, WDFY2, WNK3, XPO1, XPO4, XPR1, YES1, YIPF4, YOD1, YRDC, YTHDF1, YWHAE, ZBTB10, ZBTB41, ZBTB49, ZBTB7A, ZDHHC9, ZEB2, ZFAND1, ZMYND19, ZNF148, ZNF177, ZNF254, ZNF385A, ZNF644, ZNF675, ZNF730, ZNF776, ZSWIM6, ZWINT, ZXDA, ZZEF1
